Paper: PMC6053831
Gene lists read by software from the paper's tables and supplementary files (Rummagene). Names were converted to human gene symbols, whatever the organism studied; row order is not kept.

Column: 12881_2018_618_MOESM1_ESM.xlsx-Supplementary_Table_1-Gene
Caption: Exome sequencing revealed several variants of interest (Additional file **1**)  Supplementary data associated with this manuscript consists of Table S1. Variants of interest identified by exome sequencing. This list includes variants in this study that were tested for segregation. Annotations and population frequencies are listed. (XLSX 12 kb)
Genes (7): CCDC50, CDH23, FRMD7, PCDH15, PTPRQ, TMC1, USH1G
